Gene lists read by software from the paper's tables and supplementary files (Rummagene). Names were converted to human gene symbols, whatever the organism studied; row order is not kept.

Genes (17): E2F1, EIF4A3, ELAVL1, FGFR1, FUS, HDAC2, HK2, HNRNPD, IGF2BP1, IGF2BP2, IMP3, LDHA, PGK1, PKM, SRSF3, UPF1, VHL
Column: or-48-03-08365.nxml--Unnamed_1
Caption: covered in the present review article are summarized in Figs. 1 and 2, and **Table I**  lncRNAs interact with RBP to regulate the reprogramming of glucose metabolism in tumor cellsRBPEIF4A3E2F1LDHA/PKM2FGFR1LDHAIGF2BP2IMP3HURFUSHK2PKM2PGK1STUB1/PGK1hnRNPA1SRSF3Lin28AhnRNPUHIF-1αBRK/LRRK2VHLHDAC2AUF1IGF2BP1UPF1IMP2

Paper: PMC9350995
